Paper: PMC6842480
Source: Rummagene, which extracts columns of genes from supplementary tables. Genes are given as human symbols even where the study used another organism, and not in the table's order.

Column: 10020_2019_Article_113.nxml--Gene
Caption: Based on the gene chip of GSE**2**  List of 35 key genes in four gene chipslogFCCTRLSYCNPRSS3CTRCCELA2BCELPNLIPRP1CPA1CPA2GNMTGATMMAT1AGCATABATGPT2ADHFE1PM20D1PHGDHPSAT1BCAT1PRDX4ERP27PDIA2MT1HMT1FMT1GCOL5A1COMPCDH11COL5A2FN1SULF1COL1A2FAPPOSTN
Genes (35): SULF1, PDIA2, ADHFE1, POSTN, COL5A1, PM20D1, GCAT, SYCN, PHGDH, COL5A2, FN1, COMP, PSAT1, CDH11, MT1G, GNMT, MT1H, BCAT1, ERP27, GPT2, CELA2B, CPA1, COL1A2, FAP, MAT1A, GATM, PRSS3, CPA2, CEL, ABAT, PRDX4, PNLIPRP1, MT1F, CTRL, CTRC
